Source: Rummagene, which extracts columns of genes from supplementary tables. Genes are given as human symbols even where the study used another organism, and not in the table's order.

Genes (724): AACS, ABCA1, ABCB11, ABCB4, ABCC1, ABCC3, ABCD1, ABHD3, ABHD4, ABHD5, ACAA1, ACAA2, ACACA, ACACB, ACAD10, ACAD11, ACADL, ACADM, ACADS, ACADVL, ACAT1, ACAT2, ACBD4, ACBD5, ACBD6, ACBD7, ACER1, ACER2, ACER3, ACHE, ACLY, ACOT1, ACOT11, ACOT12, ACOT13, ACOT2, ACOT4, ACOT6, ACOT7, ACOT8, ACOT9, ACOX1, ACOX2, ACOX3, ACOXL, ACP6, ACSBG1, ACSBG2, ACSF2, ACSF3, ACSL1, ACSL3, ACSL4, ACSL5, ACSL6, ACSM3, ACSM6, ACSS3, ADIPOQ, ADIRF, ADPRM, AGK, AGMO, AGPAT1, AGPAT2, AGPAT3, AGPAT4, AGPAT5, AGPS, AGT, AHR, AHRR, AKR1B1, AKR1B15, AKR1C1, AKR1C2, AKR1C3, AKR1C4, AKR1D1, ALAS1, ALB, ALDH3A2, ALDH3B1, ALDH3B2, ALOX12, ALOX12B, ALOX15, ALOX15B, ALOX5, ALOX5AP, ALOXE3, ALPI, AMACR, ANGPTL4, ANKRD1, APOA1, APOA2, APOA5, ARF1, ARF3, ARNT, ARNT2, ARSA, ARSB, ARSD, ARSF, ARSG, ARSH, ARSI, ARSJ, ARSK, ARSL, ARV1, ASAH1, ASAH2, AWAT1, AWAT2, B3GALNT1, B4GALNT1, BAAT, BCHE, BDH1, BDH2, BMAL1, BMX, CARM1, CAV1, CBR1, CBR4, CCNC, CCND3, CD36, CDIPT, CDK19, CDK4, CDK8, CDS1, CDS2, CEBPA, CEBPB, CEBPD, CEPT1, CERK, CERS1, CERS2, CERS3, CERS4, CERS5, CERS6, CERT1, CGA, CH25H, CHAT, CHD9, CHKA, CHKB, CHPT1, CIDEA, CIDEC, CLOCK, CPNE1, CPNE3, CPNE6, CPNE7, CPT1A, CPT1B, CPT2, CPTP, CRAT, CREBBP, CRLS1, CROT, CSNK1G2, CSNK2A1, CSNK2A2, CSNK2B, CTSA, CUBN, DBI, DDHD1, DDHD2, DECR1, DECR2, DEGS1, DEGS2, DGAT1, DGAT2, DGAT2L6, DGKA, DGKB, DGKD, DGKE, DGKG, DGKH, DGKI, DGKQ, DGKZ, DHCR24, DHCR7, DHRS7B, DPEP1, DPEP2, DPEP3, EBF1, EBP, ECHS1, ECI1, ECI2, EGR2, EHHADH, ELOVL1, ELOVL2, ELOVL3, ELOVL4, ELOVL5, ELOVL6, ELOVL7, ENPP6, ENPP7, EP300, EPHX2, ESRRA, ETNK1, ETNK2, ETNPPL, FA2H, FAAH, FAAH2, FABP1, FABP12, FABP2, FABP3, FABP4, FABP5, FABP6, FABP7, FABP9, FADS1, FADS2, FAM120B, FAR1, FAR2, FASN, FDFT1, FDPS, FDX1, FDX2, FDXR, FHL2, FIG4, FITM1, FITM2, G0S2, GALC, GBA1, GBA2, GC, GDE1, GDPD1, GDPD3, GDPD5, GGPS1, GGT1, GGT5, GK, GK2, GLA, GLB1, GLB1L, GLIPR1, GLTP, GM2A, GNPAT, GPAM, GPAT2, GPAT4, GPCPD1, GPD1, GPD1L, GPD2, GPS2, GPX1, GPX2, GPX4, GRHL1, GSTM4, HACD2, HACD3, HACD4, HACL1, HADH, HADHA, HADHB, HAO2, HDAC3, HELZ2, HEXA, HEXB, HILPDA, HMGCL, HMGCLL1, HMGCR, HMGCS1, HMGCS2, HPGD, HPGDS, HSD11B1, HSD11B2, HSD17B1, HSD17B11, HSD17B12, HSD17B13, HSD17B14, HSD17B2, HSD17B3, HSD17B4, HSD17B7, HSD17B8, HSD3B1, HSD3B2, HSD3B7, HTD2, IDI1, IDI2, INPP4A, INPP4B, INPP5D, INPP5E, INPP5F, INPP5J, INPP5K, INPPL1, INSIG1, INSIG2, JMJD7-PLA2G4B, KDSR, KLF4, KLF5, KPNB1, LBR, LCAT, LCLAT1, LEP, LGMN, LHB, LIPE, LIPH, LIPI, LPCAT1, LPCAT2, LPCAT3, LPCAT4, LPGAT1, LPIN1, LPIN2, LPIN3, LPL, LRP2, LSS, LTA4H, LTC4S, MAPKAPK2, MBOAT1, MBOAT2, MBOAT7, MBTPS1, MBTPS2, MCAT, MCEE, ME1, MECR, MED1, MED10, MED11, MED12, MED13, MED13L, MED14, MED15, MED16, MED17, MED18, MED19, MED20, MED21, MED22, MED23, MED24, MED25, MED26, MED27, MED28, MED29, MED30, MED31, MED4, MED6, MED7, MED8, MED9, MFSD2A, MGLL, MID1IP1, MIGA1, MIGA2, MMAA, MMUT, MOGAT1, MOGAT2, MOGAT3, MORC2, MSMO1, MTF1, MTM1, MTMR1, MTMR10, MTMR12, MTMR14, MTMR2, MTMR3, MTMR4, MTMR6, MTMR7, MTMR8, MTMR9, MVD, MVK, NCOA1, NCOA2, NCOA3, NCOA6, NCOR1, NCOR2, NDUFAB1, NEU1, NEU2, NEU3, NEU4, NFASC, NFKB1, NPAS2, NR1D1, NR1H2, NR1H3, NR1H4, NR2F2, NRF1, NSDHL, NUDT19, OCRL, OLAH, ORMDL1, ORMDL2, ORMDL3, OSBP, OSBPL10, OSBPL1A, OSBPL2, OSBPL3, OSBPL5, OSBPL6, OSBPL7, OSBPL8, OSBPL9, OXCT1, OXCT2, PC, PCCA, PCCB, PCK1, PCTP, PECR, PEMT, PEX11A, PGS1, PHOSPHO1, PI4K2A, PI4K2B, PI4KA, PI4KB, PIAS4, PIK3C2A, PIK3C2B, PIK3C2G, PIK3C3, PIK3CA, PIK3CB, PIK3CD, PIK3CG, PIK3R1, PIK3R2, PIK3R3, PIK3R4, PIK3R5, PIK3R6, PIP4K2A, PIP4K2B, PIP4K2C, PIP4P1, PIP5K1A, PIP5K1B, PIP5K1C, PISD, PITPNB, PITPNM1, PITPNM2, PITPNM3, PLA1A, PLA2G10, PLA2G12A, PLA2G12B, PLA2G15, PLA2G1B, PLA2G2A, PLA2G2C, PLA2G2D, PLA2G2E, PLA2G2F, PLA2G3, PLA2G4A, PLA2G4B, PLA2G4C, PLA2G4D, PLA2G4E, PLA2G4F, PLA2G5, PLA2G6, PLA2R1, PLAAT1, PLAAT2, PLAAT3, PLAAT4, PLAAT5, PLB1, PLBD1, PLD1, PLD2, PLD3, PLD4, PLD6, PLEKHA1, PLEKHA2, PLEKHA3, PLEKHA4, PLEKHA5, PLEKHA6, PLEKHA8, PLIN1, PLIN2, PLIN3, PLPP1, PLPP2, PLPP3, PLPP6, PMVK, PNPLA2, PNPLA3, PNPLA4, PNPLA5, PNPLA6, PNPLA7, PNPLA8, POMC, PON1, PON2, PON3, PPARA, PPARD, PPARG, PPARGC1A, PPARGC1B, PPM1L, PPP1CA, PPP1CB, PPP1CC, PPT1, PPT2, PRKAA2, PRKAB2, PRKACA, PRKACB, PRKACG, PRKAG2, PRKD1, PRKD2, PRKD3, PRXL2B, PSAP, PTDSS1, PTDSS2, PTEN, PTGDS, PTGES, PTGES2, PTGES3, PTGIS, PTGR1, PTGR2, PTGS1, PTGS2, PTPMT1, PTPN13, RAB14, RAB4A, RAB5A, RAN, RELA, RGL1, RORA, RXRA, RXRB, SACM1L, SAMD8, SAR1B, SBF1, SBF2, SC5D, SCAP, SCD, SCD5, SCP2, SEC23A, SEC24A, SEC24B, SEC24C, SEC24D, SELENOI, SGMS1, SGMS2, SGPL1, SGPP1, SGPP2, SIN3A, SIN3B, SLC10A1, SLC10A2, SLC22A5, SLC25A1, SLC25A17, SLC25A20, SLC27A1, SLC27A2, SLC27A3, SLC27A5, SLC2A4, SLC44A1, SLC44A2, SLC44A3, SLC44A4, SLC44A5, SLCO1A2, SLCO1B1, SLCO1B3, SMARCD3, SMPD1, SMPD2, SMPD3, SMPD4, SP1, SPHK1, SPHK2, SPTLC1, SPTLC2, SPTLC3, SPTSSA, SPTSSB, SQLE, SRD5A1, SRD5A2, SRD5A3, SREBF1, SREBF2, STAR, STARD10, STARD3, STARD3NL, STARD4, STARD5, STARD6, STARD7, STS, SULT2A1, SUMF1, SUMF2, SUMO2, TBL1X, TBL1XR1, TBXAS1, TECR, TECRL, TGFB1, TGS1, THEM4, THEM5, THPO, THRAP3, THRSP, TIAM2, TIPE1, TIPE2, TIPE3, TM7SF2, TMEM86B, TNF, TNFAIP8, TNFRSF21, TPTE, TPTE2, TRIB3, TSPO, TSPOAP1, TXNRD1, UBE2I, UGCG, UGT1A9, UGT8, VAC14, VAPA, VAPB, VDR, WNT1, WNT10B, ZNF467, ZNF638
Column: 12944_2024_2073_MOESM1_ESM.txt--NF

Paper: PMC11025229
